Paper: PMC10839907
Gene lists read by software from the paper's tables and supplementary files (Rummagene). Names were converted to human gene symbols, whatever the organism studied; row order is not kept.

Column: jz4c00012_si_001.pdf-1-Unnamed_0
Genes (11): FAU, HTR1E, RPS20, RPS21, RPS23, RPS24, RPS25, RPS26, RPS27, RPS28, RPS29

Column: jz4c00012_si_001.pdf-1-S21
Genes (10): FAU, HTR1E, RPS21, RPS23, RPS24, RPS25, RPS26, RPS27, RPS28, RPS29
